Source: Rummagene, which extracts columns of genes from supplementary tables. Genes are given as human symbols even where the study used another organism, and not in the table's order.

Genes (6): TBP, ATXN1, ATN1, CACNA1A, ATXN3, ATXN7
Column: pharmaceutics-13-01018.nxml--Disease
Caption: repeats for each SCA representing the threshold between the normal and the pathological state (**Table 1**)  Genetic and clinical pathogenesis of polyQ-spinocerebellar ataxiasATXN1ATXN2ATXN3CACNA1AATXN7TBPATN1

Genes (7): ATXN2, TBP, ATXN3, ATN1, ATXN7, ATXN1, CACNA1A
Column: pharmaceutics-13-01018.nxml--Gene

Paper: PMC8309146
